Source: Rummagene, which extracts columns of genes from supplementary tables. Genes are given as human symbols even where the study used another organism, and not in the table's order.

Genes (14): APC BCL6 CARD11 CCND1 FGF19 FGF3 FGF4 GNAS KRAS PRDM1 RAD51D REL SMAD4 TP53
Column: 1349-7235-64-1350.nxml-Table-Biomaker_Gene

Paper: PMC12120226
